Paper: PMC6662449
Source: Rummagene, which extracts columns of genes from supplementary tables. Genes are given as human symbols even where the study used another organism, and not in the table's order.

Column: BMRI2019-3629751.nxml--Gene_name
Caption: Carlsbad, CA, USA was used. All primers used in this study are listed in **Table 1**  The primers of top 10 hub genesCDC20AURKARFC4MCM4TYMSMCM2DLGAP5FANCIBIRC5POLE2GAPDH
Genes (11): AURKA, BIRC5, CDC20, DLGAP5, FANCI, GAPDH, MCM2, MCM4, POLE2, RFC4, TYMS
